Paper: PMC10803509
Source: Rummagene, which extracts columns of genes from supplementary tables. Genes are given as human symbols even where the study used another organism, and not in the table's order.

Column: fmolb-10-1261273.nxml-TABLE_2-Effector
Genes (12): FGFR2 YAP1 DEPTOR SOCS1 MSH2 AKT1 RIGI TP53 CCN6 UBE2E1 MDM4 SLC7A11
